Paper: PMC13517030
Source: Rummagene, which extracts columns of genes from supplementary tables. Genes are given as human symbols even where the study used another organism, and not in the table's order.

Column: v1.xml-Table_3-Genes_Studiedin_This_Work
Genes (9): TP53, PROM1, POU5F1, EGFR, CD44, GAPDH, HPRT1, GUSB, LEF1
